Gene lists read by software from the paper's tables and supplementary files (Rummagene). Names were converted to human gene symbols, whatever the organism studied; row order is not kept.

Genes (10): BLOC1S3, NECTIN2, BIN1, ZNF257, KLC3, ZNF222, LRRC46, RFFL, EML2, ZNF226
Column: v1.xml-Table_1-Gene_symbol

Paper: PMC7050280
